Gene lists read by software from the paper's tables and supplementary files (Rummagene). Names were converted to human gene symbols, whatever the organism studied; row order is not kept.

Genes (5): MYH2, ACTC1, GAPDH, MYL2, MYL10
Column: mmc3.docx-0-Gene_name

Paper: PMC12906192
